Source: Rummagene, which extracts columns of genes from supplementary tables. Genes are given as human symbols even where the study used another organism, and not in the table's order.

Genes (11): CCL20 DNAJB1 DNAJB4 HSP90AA1 IFNG IL17A IRF4 MAP3K8 PDE4D PTGER4 SIK1
Column: v1.xml-Table_1-Mucosal_Th17_cells

Genes (10): ADRB2 CCL5 CTSW FCGR3A FGR ITGB2 LSP1 PRKCB PTPRC S1PR5
Column: v1.xml-Table_1-Mucosal_CTL

Genes (8): ADRB1 ALOX5AP CCL5 MDM4 PLCG2 PTPN22 SLAMF7 SOCS1
Column: v1.xml-Table_1-Unnamed_5

Paper: PMC6759855
